Gene lists read by software from the paper's tables and supplementary files (Rummagene). Names were converted to human gene symbols, whatever the organism studied; row order is not kept.

Genes (14): ANGPTL4 CCDC28A CNGB3 DNAH8 IARS2 ODAD3 PAK3 POLR1C RDH16 RSAD2 SMOX TARBP1 TGM7 ZNF598
Column: pone.0155478.s014.docx-0-Gene_Locus
Caption: associated with WHR at Bonferroni genome-wide significance threshold of P<2.5x10−6 using gene-based association analyses (**S7 Table**)  South Asian exome-array analysis–Top ranking gene-based association results at P<1x10-3.(DOCX)  Click here for additional data file

Genes (33): ANKRD12 ARHGEF16 AUTS2 BCL9L CADM2 CAPN12 CCDC28A CD180 CLPSL2 COL9A3 CR1L CRIM1 DNAJB11 ETS1 EXOSC7 FASN FMNL3 FMO2 ITIH5 MASP2 MYH15 PABPC4L POLE PTGS1 PTPRQ SETBP1 SHB SNX7 TGM7 TNFSF15 USP32 WDFY4 ZFAT
Column: pone.0155478.s013.docx-0-3; pone.0155478.s013.docx-1-1
Caption: (MAF >1%) were found to be associated with WHR in South Asians at P<1.5x10-6 (**S6 Table**)  South Asian exome-array analysis–Top ranking single markers at P<1x10-3, with replication among South Asians (GWAS) and Europeans (GIANT consortium meta-analysis [20]).(DOCX)  Click here for additional data file

Genes (42): ABCA1 ADAMTS9 BCL2 BMP2 BTNL2 CALCRL CCDC92 CEBPA CMIP CPEB4 DCST2 EYA2 FAM13A FGFR4 GDF5 GORAB GRB14 HMGA1 HOXA11 HOXC13 HSD17B4 JUND KCNJ2 KLF13 LEKR1 LY86 LYPLAL1 MAP3K1 MEIS1 MSC NFE2L3 NKX2-6 NMU PEMT PLXND1 PPARG RFX7 RSPO3 SFXN2 SMAD6 SNX10 VEGFA
Column: pone.0155478.s015.docx-0-Nearest_Gene; pone.0155478.s010.docx-1-Nearest_Gene
Caption: 1,922 independent South Asians did not increase the number of SNPs achieving nominal significance (**S8 Table**)  Comparison of 48 known WHR SNPs in South Asians (N = 12,240; extended analysis) and Europeans.(DOCX)  Click here for additional data file

Genes (16): BMP4 COL8A1 DIPK1C KLF12 NKAIN2 NXPH1 PRIMA1 RAB28 RGS18 SLC38A6 SPRED1 STPG2 STXBP4 TXNDC8 VSTM2A ZNF536
Column: pone.0155478.s011.docx-0-Unnamed_3
Caption: >2% associated with WHR at genome-wide significance under additive, dominant, or recessive inheritance models (**S4 Table**)  South Asian GWAS–Top ranking single markers at P<1x10-5 under an additive, dominant and recessive inheritance models inheritance model.(DOCX)  Click here for additional data file

Genes (22): ABCC3 AJAP1 COL25A1 COL8A1 FBXO8 GLG1 IRAG2 ISX KDM4B KLF12 NABP1 NKAIN2 PRSS23 PTPN11 RAB28 RDM1 RUNX1T1 SKOR2 SLC9A9 SMIM21 STPG2 SUGCT
Column: pone.0155478.s011.docx-2-4

Paper: PMC4873263
